Source: Rummagene, which extracts columns of genes from supplementary tables. Genes are given as human symbols even where the study used another organism, and not in the table's order.

Genes (136): ABCB8, ACADM, ACOX3, ACP1, ACP5, ADGRB1, ADPRM, AGAP1, AIG1, ALDH3A1, ALDH3A2, ALG1, ALG12, AMACR, AMY2B, AQP11, ARHGEF38, ARSA, ASAH1, BCHE, BCO2, BDH2, BMAL2, CACNA2D2, CACNB3, CASP2, CCL20, CD101, CERK, CIAPIN1, COL25A1, COP1, COPS5, COX18, CPQ, ELAPOR1, EMID1, ETFDH, FAM3C, FARSB, FN1, FRMD3, FSTL1, GBP7, GNAL, GNG5, GPR137B, HEATR5A, HEXIM1, HSPA14, IGFBP3, IGSF3, IQGAP3, ISG15, KCNF1, KIAA0319, KIAA1549, LACTB, LAMTOR5, LAP3, LPCAT2, LY6K, LYRM7, MDGA1, MED28, MKRN2OS, MPPE1, MRI1, MRPS14, MTMR7, MTUS1, MYH7, NAA25, NGEF, NMD3, NMNAT2, NPNT, PATE4, PDK1, PDLIM5, PHGDH, PHYH, PIK3CB, PLAU, POLD2, PON3, PPM1L, PRCP, PRMT6, PSCA, PTX3, QDPR, RAB11B, RABEP1, RDH11, RHBDL2, RIF1, RNF150, RNF152, RPL3, RPL34, RPS18, RPS28, RPS7, RRS1, RWDD3, SCTR, SH3TC2, SHISA2, SLC37A1, SMPD1, SOCS6, SPARC, SPATS2, STMN1, TAF13, TAP2, TDP2, TGFBR2, TIMP4, TIPE3, TMEM128, TMPRSS3, TNKS, TRIM26, TTLL7, UBASH3B, VAPB, VAV3, VNN1, VOPP1, VPS37A, VTCN1, WNT4, ZFR, ZRANB3
Column: gutjnl-2018-316691supp015.xlsx-Sheet1-Supplementary_Table_7_Genes_significantly_associated_with_OS_in_human_gastric_cancer_patients; gutjnl-2018-316691supp014.xlsx-Sheet1-Supplementary_Table_6_Significance_in_association_of_gene_expression_with_its_copy_number

Genes (139): ABCB8, ACADM, ACOX3, ACP1, ACP5, ADGRB1, ADPRM, AGAP1, AIG1, ALDH3A1, ALDH3A2, ALG1, ALG12, AMACR, AMY2B, AQP11, ARHGEF38, ARSA, ASAH1, BCHE, BCO2, BDH2, BMAL2, CACNA2D2, CACNB3, CASP2, CCL20, CD101, CERK, CIAPIN1, COL25A1, COP1, COPS5, COX18, CPQ, ELAPOR1, EMID1, ETFDH, FAM3C, FARSB, FN1, FRMD3, FSTL1, GBP7, GNAL, GNG5, GPR137B, HEATR5A, HEXIM1, HLA-A, HLA-DMB, HLA-E, HSPA14, IGFBP3, IGSF3, IQGAP3, ISG15, KCNF1, KIAA0319, KIAA1549, LACTB, LAMTOR5, LAP3, LPCAT2, LY6K, LYRM7, MDGA1, MED28, MKRN2OS, MPPE1, MRI1, MRPS14, MTMR7, MTUS1, MYH7, NAA25, NGEF, NMD3, NMNAT2, NPNT, PATE4, PDK1, PDLIM5, PHGDH, PHYH, PIK3CB, PLAU, POLD2, PON3, PPM1L, PRCP, PRMT6, PSCA, PTX3, QDPR, RAB11B, RABEP1, RDH11, RHBDL2, RIF1, RNF150, RNF152, RPL3, RPL34, RPS18, RPS28, RPS7, RRS1, RWDD3, SCTR, SH3TC2, SHISA2, SLC37A1, SMPD1, SOCS6, SPARC, SPATS2, STMN1, TAF13, TAP2, TDP2, TGFBR2, TIMP4, TIPE3, TMEM128, TMPRSS3, TNKS, TRIM26, TTLL7, UBASH3B, VAPB, VAV3, VNN1, VOPP1, VPS37A, VTCN1, WNT4, ZFR, ZRANB3
Column: gutjnl-2018-316691supp013.xlsx-Sheet1-Unnamed_1

Paper: PMC6839736
